Paper: PMC5240570
Source: Rummagene, which extracts columns of genes from supplementary tables. Genes are given as human symbols even where the study used another organism, and not in the table's order.

Column: jnd-2-4-jnd150076-s001.docx-0-Gene_Symbol
Caption: Arrays. There were 101 mRNAs (FDR < 0.05; fold change > |1.2|) (Fig. 1, **Supplemental Table 1A**)  Supplementary Tables  Click here for additional data file
Genes (53): TIAM1, GAA, NAGA, DEFA3, PSAP, HDC, RNPEP, TBC1D8, LRP1, SPNS3, GATA2, COX7C, GZMA, DPYSL2, CXCL16, RPS29, CYFIP1, S100A12, CSF1R, CRISP3, MMP8, S100A8, RPS27, DUSP6, CST3, PDK4, CPED1, ATP5MJ, RPL41, TGFBI, HRH4, PID1, FCN1, CD300E, EPB41L3, CD52, RPS24, ANXA3, IL3RA, PLXNB2, CPA3, RASA4, CPVL, CD4, NLRP3, SLC7A7, MYOF, CD68, MS4A2, RPL30, NAAA, RPL39, SLC37A2

Column: jnd-2-4-jnd150076-s001.docx-2-Gene_Symbol
Caption: Arrays. There were 101 mRNAs (FDR < 0.05; fold change > |1.2|) (Fig. 1, **Supplemental Table 1A**)  Supplementary Tables  Click here for additional data file
Genes (65): MMP8, CLEC17A, HLA-DOB, CEACAM6, SERPINB10, CD72, TCF4, EAF2, TTN, MEF2C, ASPH, RUBCNL, COL19A1, ABCA13, FCRL3, SORT1, MS4A3, CEACAM8, PLPP5, FCRL2, PAX5, FCRL5, CRISP3, CTSG, BLNK, CD19, FCER2, NIBAN3, ELANE, PCDH9, TCL1A, HLA-DQA1, CD22, RASGEF1B, ALOX15, PDK4, LTF, GRB10, PLEKHG1, CXCR5, OLFM4, AFF3, KMO, BACH2, FCRL1, SLPI, OLR1, RNASE3, DAAM2, EBF1, ADAM23, ABCB4, FKBP5, MPO, ADARB1, TSPAN13, DEFA3, MTSS1, CDCA7L, PPBP, DEFA4, BPI, CD180, LCN2, SLC15A2
